Paper: PMC11737099
Source: Rummagene, which extracts columns of genes from supplementary tables. Genes are given as human symbols even where the study used another organism, and not in the table's order.

Column: v1.xml-Table_1-Unnamed_1
Genes (140): PRKCSH, USO1, MOB4, PDIA3, UBN2, PIK3C2B, PKP3, PSMD3, PTPN3, APOM, NCBP1, ACHE, BATF, PIEZO2, RPS8, CANX, FAM184A, ATXN10, GLG1, RUVBL2, RALY, SLC26A6, DNAJC5B, FAT1, CYP26C1, HACD3, USP4, ASGR1, SERPINB4, BUB1B, ATG16L1, BRINP1, CASZ1, SRSF3, ISLR2, MFSD8, MAPKAP1, FBXO6, BMP8A, COPB2, SERPINB5, RPS2, CALU, TRMT1L, COL18A1, EDC4, GTF2IRD2, HNRNPC, PXDNL, RRM2, SND1, MCM6, TJP2, LRP1, H2BC3, FLII, HNRNPCL1, CNP, SGSM2, NFIA, FMN1, RMDN3, IL1A, TYMP, CDC42BPB, TRRAP, KIF27, MYO10, FDFT1, S100A9, P4HB, COPE, S100A8, EFTUD2, SERPINB3, SDR16C5, SUGP2, CKAP4, SERPINB11, PRX, PGRMC2, AFP, TTC17, BCAM, ZBTB8A, DNAJB11, ACTR3, TCAF1, ATP7B, ADD3, HSPH1, IGLL1, ZNF630, CALML5, IVL, CHN1, EVPL, CBR1, SOWAHB, CTSD, DSG4, PEX6, RPS9, NCOA7, GSPT2, BEND5, BNIP3L, BRCA2, ATP6V1A, HARS1, ERLIN2, GPC3, IGFN1, CCDC13, GUCY2C, CLASP2, MCMBP, AGT, ILF2, IGF2R, PGK1, ARCN1, CNTRL, HLA-B, CLGN, IGSF1, CES1, RRM2B, H2AC1, PA2G4, FTCDNL1, HECTD4, TFAM, PTS, ANKHD1, PGRMC1, CLCC1, GPS1, SLC16A4, PGAM1
